Paper: PMC11366509
Source: Rummagene, which extracts columns of genes from supplementary tables. Genes are given as human symbols even where the study used another organism, and not in the table's order.

Column: ab-24-0119.nxml-Table_1-Gene
Genes (6): TTN, MYOM2, FABP3, LUM, HSPA2, HSPA8
